Paper: PMC9808462
Gene lists read by software from the paper's tables and supplementary files (Rummagene). Names were converted to human gene symbols, whatever the organism studied; row order is not kept.

Column: main.nxml--Gene
Caption: the Cancer Research Institute (CRI) iAtlas (https://www.cri-iatlas.org/) and Szekeley et al.12 is presented in **Table 1**  mRNA expression of immune-oncology targets in breast cancer brain metastasisIO targets decreased in breast cancer brain metastasisCXCL12 (SDF1)CD27 (TNFRSF7)CCL5 (RANTES)TGFB1SLAMF7HLA-DRACXCL9HLA-DPB1CD28HLA-DRB1ITGB2 (LFA1)CSF1PDCD1LG2 (PD-L2)CD40CCL4NT5E (CD73)HLA-DPA1GZMAJAK1TIGITVISTA (B7-H5)TLR4CTLA4IDO1CCR4CXCL10 (IP-10)CD276 (B7-H3)LAG3CXCR4CSF1RTNFRSF18 ( GITR)HLA-DQA2IL2RA (CD122)CCR5CD40LGCD274 (PD-L1)KDR (VEGFR2)CCR2CD70IO targets increased in breast cancer brain metastasisARG2NCAM1SOX2IO targets preserved in breast cancer brain metastasisTNFRSF14 (HVEM)CD80 (B7-1)LIFICAM1IL1BPRF1HAVCR2 (TIM-3)HLA-DQA1HLA-DQB1TLR8VEGFAPDCD1 (PD-1)JAK2SIRPATNFTNFSF4 (OX40L)HMGB1METTLR7CX3CL1TLR2TLR1ADORA2AVTCN1 (B7-H4)STAT3BIRC5CD47ICOSLG (B7-H2)
Genes (50): ADORA2A, ARG2, BIRC5, CCL4, CCR2, CCR4, CCR5, CD28, CD40, CD40LG, CD47, CD70, CSF1, CSF1R, CTLA4, CX3CL1, CXCL9, CXCR4, GZMA, HLA-DPA1, HLA-DPB1, HLA-DQA1, HLA-DQA2, HLA-DQB1, HLA-DRA, HLA-DRB1, HMGB1, ICAM1, IDO1, IL1B, JAK1, JAK2, LAG3, LIF, MET, NCAM1, PRF1, SIRPA, SLAMF7, SOX2, STAT3, TGFB1, TIGIT, TLR1, TLR2, TLR4, TLR7, TLR8, TNF, VEGFA

Column: mmc3.xlsx-DE_genes_FDR_0_01_log2FC_1_5-112_genes_dark_blue_downregulated_in_BCBM_with_FDR_0_01_and_log2FC_1_5
Caption: Supplementary File
Genes (113): ADAM12, ARG2, CCL14, CCL18, CCL19, CCL21, CCL5, CCL8, CCND2, CCR4, CD19, CD2, CD27, CD28, CD36, CD38, CD3D, CD3E, CD4, CD48, CD5, CD6, CD69, CD7, CD74, CD79A, CD8A, CD8B, CD96, COL11A1, COL17A1, COL5A1, COL6A3, COMP, CPA3, CSF1, CSF2RB, CTLA4, CTSW, CXCL10, CXCL11, CXCL12, CXCL13, CXCL14, CXCL9, CYBB, DPP4, EGF, FAP, FCN1, FOXP3, GAS1, GBP1, GNLY, GZMA, GZMK, HCK, HLA-DOB, HLA-DPB1, HLA-DRA, HLA-DRB1, IDO1, IFI16, IL16, IL21R, IL2RB, IL2RG, IL33, IL6, IL7R, INHBA, IRF4, IRF8, ITGA4, ITGAL, ITGAM, JAK3, KLRB1, LCK, LTB, LYZ, MMP1, MMP7, MMP9, MS4A1, NCAM1, NID2, NKG7, NT5E, OLFML2B, PDCD1LG2, PLA2G2A, PPARG, PTPRC, RUNX3, SERPINB5, SFRP1, SFRP4, SH2D1A, SLAMF7, SOX2, SPIB, THBS1, THY1, TIGIT, TNFAIP6, TNFRSF1B, TWIST1, VCAM1, VCAN, WNT10A, WNT2, ZAP70
